Paper: PMC4960855
Source: Rummagene, which extracts columns of genes from supplementary tables. Genes are given as human symbols even where the study used another organism, and not in the table's order.

Column: 12935_2016_Article_339.nxml--Gene
Caption: expression was normalized to the 18S ribosomal RNA. Based on this analysis, we found 1**2**  Expression in GBM and GSC samples originating from the same patientMSH2TOP2BRPA1MSH3CHEK2LIG1XRCC5PARP2RAD51CHEK1
Genes (10): CHEK1, CHEK2, LIG1, MSH2, MSH3, PARP2, RAD51, RPA1, TOP2B, XRCC5
